Paper: PMC9276529
Source: Rummagene, which extracts columns of genes from supplementary tables. Genes are given as human symbols even where the study used another organism, and not in the table's order.

Column: 41593_2022_Article_1095.pdf-8-KLRB1
Genes (10): CD247, CD96, CST7, GZMA, IFI30, IFNG, IQGAP2, ITM2A, PTPRCAP, RAC2

Column: 41593_2022_Article_1095.pdf-8-Unnamed_1
Genes (11): CCL4, CD247, CD96, CST7, EIF4E, GZMA, IL1B, ITM2A, KLRB1, PDK4, PTPRCAP

Column: 41593_2022_Article_1095.pdf-9-Unnamed_0
Genes (11): BICDL1, CCL4, CD27, EIF4E, GIMAP7, GZMB, H1-3, NKG7, PTGS2, SYNE2, XCL1

Column: 41593_2022_Article_1095.pdf-9-Unnamed_2
Genes (9): BICDL1, CD27, CXCL8, EIF4E, GIMAP7, GZMB, H1-3, NKG7, PTGS2

Column: 41593_2022_1095_MOESM1_ESM.pdf-5-gene_name
Caption: surgery were subjected to the multimodal single-cell technology CITE-seq. Immune cells were isolated from **1**  Supplementary Figs. 1–4 and Tables 1–5
Genes (31): A2M, ANKRD37, ATM, CTSL, CX3CR1, DNAJA4, DNAJB6, EZR, FOSB, GLA, HTRA1, ICAM1, IFI44L, IFNGR1, MAF, MAP2K3, MARCKS, MYADM, NEDD9, OSM, P2RY12, P2RY13, PPIF, RILPL2, SERPINH1, SIK1, SLC3A2, SORL1, STIP1, TRIB1, ZFP36
